Paper: PMC7437177 (part 4 of 5)
Source: Rummagene, which extracts columns of genes from supplementary tables. Genes are given as human symbols even where the study used another organism, and not in the table's order.

Column: 40478_2020_1021_MOESM4_ESM.xlsx-hnRNPM_HepG2-Gene_Name
Caption: The previously published [3**4**]  Additional file 4: Table S2. Annotated list of enriched peaks from MATR3 and hnRNPM eCLIP (ENCODE) in K562 and HepG2 cells
Genes (871): ABCD3 ACACA ACSF3 ACSL3 ACSS1 ACTN1 ACTN4 ACVR2A ADAM8 ADD1 ADGRB3 ADI1 ADIPOR2 ADK AFDN AFG2A AGAP1 AGAP3 AGFG1 AGO2 AGPAT3 AGPS AHCTF1 AIG1 AK4 AKAP1 AKAP13 AKAP8 AKT2 ALG13 AMBRA1 AMFR ANGPT2 ANKLE2 ANKRD10 ANKRD11 ANKRD12 ANKRD13D ANKRD17 ANKRD28 ANKRD61 AP1AR AP2A2 AP3D1 APLF APLP2 ARAP1 ARF1 ARHGAP17 ARHGAP18 ARHGAP5 ARHGEF12 ARHGEF7 ARID1A ARSB ASAP1 ASAP2 ASB1 ASPH ASPSCR1 ASXL1 ASXL2 ATAD3B ATF7IP2 ATL2 ATM ATP7B ATP9B ATRN ATRX ATXN1 AXIN1 AXIN2 B3GALT2 BACH1 BANP BAZ1B BCAR1 BCAR3 BCAT1 BCL6 BCLAF1 BCR BIRC6 BLCAP BRD1 BRD2 BRD3 BRD4 BRD9 BRF1 BSG C14orf119 C1GALT1 C3 CABIN1 CAMSAP1 CAMTA1 CANX CARHSP1 CBFA2T2 CBR4 CC2D1B CCNL1 CCNY CD8A CDC25C CDC7 CDH2 CDK13 CDK5RAP2 CDK6 CDK7 CDYL CELF1 CENPM CEP43 CFAP184 CFDP1 CFI CHD2 CHD4 CHD6 CHD7 CHDH CHLSN CHPT1 CHST15 CLASP1 CLASRP CLK3 CLMN CMC2 CNIH1 CNKSR3 CNOT3 CNOT7 CNOT8 CNTF COA1 COP1 COPS7B COQ8A COX11 COX7A2L CPNE1 CRCP CREB3L2 CRIM1 CRIP2 CRISPLD2 CRTC1 CRTC2 CSNK1A1 CSNK1D CTBP1 CTNNA1 CTNNB1 CTNND1 CTPS1 CTTN CUL3 CUL4A CUX1 CYFIP1 CYP26B1 CYP4F3 CYP51A1 D2HGDH DAZAP1 DCTN5 DDI2 DDX3X DDX3Y DEPDC1B DGCR8 DGUOK DHFR DHX35 DICER1 DIDO1 DIP2B DIP2C DISC1 DLC1 DLG1 DLGAP4 DNAH14 DNAJA2 DNAJB6 DNAJC15 DNAJC3 DNAJC5 DOCK1 DOCK5 DOT1L DPP7 DRC1 DRD5 DSTN DTYMK DUS4L DUSP16 DYRK1A DYSF E2F3 EDA EDEM1 EHBP1 EHMT1 EIF3B EIF4B EIF4G3 EIPR1 ENAH EP300 EPAS1 EPB41L2 EPC2 EPN1 EPS8 ERCC3 ESYT2 EVI5 EVPL EXOC6B EXT1 FAF1 FAM107B FAM131A FAM156A FAM168B FAM193A FAM20C FANCL FARP2 FAT1 FBH1 FBXL17 FBXL4 FBXO33 FBXO46 FBXO7 FBXW11 FBXW4 FCHSD2 FEZ2 FLNB FMNL2 FNDC3A FNDC3B FOXJ3 FOXK1 FOXK2 FOXN3 FOXO1 FOXO3 FOXP1 FOXRED1 FRAS1 FRS2 G2E3 GAB2 GAL3ST2 GALK2 GALNT11 GALNT2 GATAD2B GBF1 GBX2 GDI2 GDNF GET4 GHSR GIPC2 GLMN GLRX3 GLUL GMDS GNA12 GNA14 GNAQ GNB1 GOLGA3 GPC4 GPC6 GPHN GPR146 GPR18 GPR22 GPR52 GRB2 GSG1L GSPT1 GTF2I GUK1 GZF1 H6PD HACD3 HAGH HAPSTR1 HDAC4 HDLBP HECTD1 HERC2 HEXB HGFAC HIPK2 HIVEP1 HLF HMGCR HMGCS1 HNMT HNRNPK HNRNPLL HNRNPM HS2ST1 HSD17B12 HSD17B4 IBTK IDI1 IGF2BP2 IGF2BP3 IGF2R ILF3 IMMP2L INPP5A INSM2 IP6K2 IQGAP2 IRF2 ITFG1 ITGA2 ITPR2 IZUMO4 JAG1 JARID2 JMJD1C KANK1 KANSL1 KCMF1 KCNAB2 KCNMB4 KCTD3 KDM2A KDM3A KDM4C KDM6A KHDRBS1 KIAA1191 KIF16B KLF13 KLHDC4 KMT5B L3MBTL4 LAMC1 LARP1 LARP4B LCOR LDAH LEMD3 LENG9 LETM1 LHFPL2 LHFPL5 LPIN2 LPP LRBA LRMDA LRP5 LRPAP1 LRRC1 LRRC46 LRRC8D LSS LUZP2 MAD1L1 MAFA MAGI1 MAGI3 MAN2A1 MAP3K1 MAP4K3 MAP4K4 MAPK6 MAPRE1 MATR3 MBP MBTPS1 MDM2 MED13 MED13L MEMO1 MERTK MGAT1 MGAT4A MGAT5 MGMT MIA2 MKLN1 MLEC MLLT10 MMADHC MOCS1 MON1B MORC2 MORF4L1 MPG MROH8 MRPL14 MRPL33 MRPS18A MSI2 MTAP MTG1 MTG2 MTHFD1L MTHFSD MTMR9 MTNR1A MTR MTSS1 MTUS1 MTX2 MUC6 MXRA7 N4BP1 N4BP2L2 NACC1 NAP1L4 NAPB NAT10 NAXD NCAPG2 NCKAP1 NCOA6 NCOR1 NDEL1 NDST1 NDUFA10 NDUFAB1 NDUFAF2 NDUFB4 NDUFB9 NDUFS6 NEDD4L NEK11 NFATC3 NFE2L2 NFIA NFIX NHSL1 NINL NKD1 NKX2-4 NOL10 NOP58 NOS1AP NPAS2 NPSR1 NRIP1 NSD2 NSL1 NUBPL NUDT3 NUTM2B OGA OGT OLA1 OMG ORAI1 ORC4 OSBPL2 OSMR PABPC4 PAFAH1B1 PAK2 PAM16 PANK2 PAPSS1 PARD3 PARL PAWR PCGF3 PCM1 PCMTD2 PCNX1 PCSK6 PCSK9 PDCD2L PDCD6 PDE3B PDE8A PDIA5 PDLIM1 PDSS2 PEG10 PEG3 PEX26 PHF11 PHF2 PHF21A PHGDH PHLPP1 PHYHIPL PICALM PIGV PIP4K2B PLA2G2E PLCB1 PLCG1 PLLP PLXNC1 PNRC1 POLE4 POLR2B POM121 PPFIA1 PPIL2 PPIL4 PPP1R9A PPP2R2A PPP2R5E PPP4R2 PPP6R2 PPP6R3 PRAM1 PRELID2 PRIM2 PRKAR1B PRKCZ PROC PRORP PRPF40A PRPF6 PRPSAP1 PRR4 PRRC2B PRSS48 PSKH1 PSMA6 PSMA7 PSMD14 PSMG4 PTBP1 PTCHD4 PTK2 PTPN18 PTPN4 PTPRA PTPRF PTPRG PTPRK PTPRN2 PTTG1IP PXDNL QKI QPRT QRICH2 QTGAL R3HDM2 RAB28 RAB3GAP1 RAB7A RAC1 RANBP10 RANBP9 RAP1GAP RB1CC1 RBFOX2 RBM19 RBM26 RBM33 RCL1 RELN RERE RFFL RGL4 RGS12 RGS3 RHBDF2 RNASET2 RNF145 RNF213 RNF32 ROCK2 RPH3AL RPL13 RPL22 RPP14 RPRD1B RPRD2 RPS15A RPS4Y1 RPS7 RPS9 RPTOR RRBP1 RREB1 RUNX2 RYBP S100A13 SAFB2 SAMD4A SARDH SBF2 SBNO2 SCAF11 SCAF8 SCAP SCCPDH SCFD1 SCML1 SDC2 SEC14L1 SEPSECS SESTD1 SETD2 SETD4 SETD5 SETX SFT2D1 SGK2 SGTA SH2B3 SH3BP4 SH3D19 SH3TC1 SHANK2 SHH SHPRH SIAH1 SIK1 SIK3 SIN3B SIRT5 SKI SKP1 SLC12A8 SLC20A2 SLC22A23 SLC25A13 SLC25A37 SLC26A5 SLC29A4 SLC2A9 SLC38A10 SLC38A5 SLC38A8 SLC39A14 SLC39A9 SLC5A3 SLC66A2 SLC66A3 SLC7A11 SLC9D1 SLIRP SLMAP SMAD3 SMARCA1 SMCHD1 SMCO4 SMYD3 SNAP47 SND1 SNN SNORC SNRK SNTB1 SNX13 SNX25 SNX29 SNX9 SOCS6 SOCS7 SOD2 SORT1 SP3 SPATS2L SPDEF SPDYA SPG7 SPON2 SPRED2 SPRN SPTBN1 SPTSSA SRCIN1 SRPK2 SS18L1 SSH3 SSU72 ST14 ST3GAL6 STAG1 STARD13 STAU1 STK24 STK39 STT3B SUB1 SUCLG2 SUN1 SUV39H1 SYCP2L SYNJ2 TACC1 TAOK1 TAOK2 TARBP1 TAS2R14 TAS2R30 TAS2R31 TAS2R4 TAS2R50 TASOR2 TBC1D14 TBC1D22A TBC1D2B TBC1D4 TBC1D5 TBC1D8 TBL1XR1 TCF12 TCF7L2 TDRP TEAD1 TENT2 TENT4A TERT TET3 TEX22 TFDP1 TGFBR3 THAP2 THUMPD1 TINCR TLE1 TLK1 TMBIM6 TMEM131 TMEM135 TMEM160 TMEM178A TMEM181 TMEM185B TMEM248 TMEM80 TNFRSF21 TNKS TNRC18 TNRC6A TNRC6B TNS3 TOMM70 TOP2B TOX3 TRA2B TRAP1 TRIM24 TRIM71 TRIO TRNT1 TSNARE1 TTC3 TTC39B TULP4 TXLNA U2AF2 UBAP1 UBE2D3 UBE2G2 UBE2H UBE2I UBE2J2 UBE2K UBE2L3 UBN1 UBP1 UBR3 UCK2 UCKL1 UGP2 UGT2B7 UHRF2 ULK2 URGCP-MRPS24 URI1 USP1 USP10 USP22 USP3 USP31 USP36 USP7 UTRN VAPA VAPB VAV2 VEGFA VPS13B VWA8 WAC WASF1 WBP1 WDR27 WDR35 WDR37 WDR4 WDR45B WDR5 WDR82 WNK2 WTIP WWOX WWTR1 XPR1 XRCC3 XRN2 YBX3 YEATS2 YWHAG YY1AP1 ZAP70 ZBED4 ZBTB25 ZC3H4 ZCCHC14 ZCCHC2 ZCCHC7 ZDHHC20 ZDHHC21 ZFAND2A ZFAND3 ZFHX3 ZFP1 ZFYVE27 ZHX2 ZMYND11 ZNF117 ZNF121 ZNF124 ZNF148 ZNF266 ZNF277 ZNF292 ZNF44 ZNF444 ZNF483 ZNF496 ZNF512 ZNF518A ZNF562 ZNF605 ZNF609 ZNF638 ZNF644 ZNF680 ZNF746 ZNF750 ZNF780A ZNF780B ZNF782 ZNF787 ZNF860 ZNF91 ZNRF1 ZNRF3 ZRANB1 ZXDC ZZZ3

Column: 40478_2020_1021_MOESM5_ESM.xlsx-K562_transcripts-MATR3_K562
Caption: List of unique annotated transcripts bound by MATR3 and hnRNPM at 3′-UTR, **5**  Additional file 5: Table S3. List of transcripts bound by MATR3 and hnRNPM in K562 and HepG2 cells
Genes (1206): AARSD1 AATF ABCB7 ABHD17A ABL1 ABL2 ABO ACAT1 ACAT2 ACBD6 ACER3 ACRV1 ACSF3 ACSL3 ACSM1 ACTG2 ACVR1 ADAM17 ADAMTS14 ADGRB3 ADGRF3 ADIPOR2 ADNP2 AFDN AFF4 AFG2A AGAP3 AGFG1 AGO1 AGO3 AGTRAP AHCYL2 AHDC1 AIG1 AKAP11 AKAP19 AKAP9 AKIRIN2 ALAS2 ALDH1A2 ALDH1L2 ALG13 AMBRA1 AMDHD2 ANK1 ANKLE2 ANKRD11 ANKRD12 ANKRD17 ANKRD28 ANKRD53 ANKRD60 ANO10 ANTXR2 ANXA11 ANXA5 AP1AR AP2B1 AP3M1 APAF1 APOL2 APTX ARFGAP2 ARFGEF1 ARFIP1 ARFIP2 ARHGAP12 ARHGAP17 ARHGAP21 ARHGAP6 ARHGEF1 ARHGEF12 ARHGEF18 ARID1A ARID4A ARL15 ARL8B ARMC8 ARTN ARV1 ARVCF ASAH2 ASPH ASPM ASXL1 ATF6 ATF7IP ATF7IP2 ATG12 ATG16L2 ATG4C ATG7 ATL2 ATP11B ATP13A3 ATP1B3 ATP6V0B ATP6V0C ATP6V1B2 ATP7B ATXN7L1 AUH AZI2 B3GALT1 B3GALT2 B3GAT3 BAG4 BAZ2A BCAT1 BCCIP BCL2L11 BCL6 BEND2 BET1L BIRC2 BKGD BLM BMPR1A BMS1 BRAF BRCC3 BRD7 BRF1 BSDC1 BTAF1 BTBD7 BUB1 BUD23 C14orf119 C1GALT1 C1orf146 C8orf88 CA8 CAMKK2 CAMKMT CAMSAP1 CAMTA1 CAPRIN1 CAPZA1 CAPZA2 CARD11 CARTPT CASP2 CAVIN2 CBLB CCDC14 CCDC6 CCDC66 CCDC77 CCDC8 CCDC83 CCN4 CCNB2 CCNI CCNI2 CCNT2 CCNY CCSAP CCT7 CD46 CD55 CD58 CD99L2 CDC14A CDC42 CDC42BPA CDC42SE2 CDC45 CDC7 CDCA2 CDK13 CDK5R1 CDK6 CDK8 CDKAL1 CDKL4 CDYL CEBPD CELF1 CEMP1 CENPA CENPE CENPK CEP120 CEP135 CEP152 CEP192 CEP350 CEP43 CEP70 CERT1 CHCHD3 CHD1L CHD3 CHD9 CHEK1 CHSY1 CIT CKAP5 CKB CLASP2 CLCC1 CLCN1 CLCN3 CLDN5 CLEC18B CLIC2 CLTCL1 CMC1 CMC2 CMIP CMPK1 CNOT2 CNOT3 CNOT4 CNOT7 CNP CNTF COA1 COG2 COG7 COPB2 COPS7B CORO1C COX18 COX6C CPAP CPEB2 CPED1 CPLX4 CPQ CR1L CRAMP1 CREB3L2 CRIPT CRISPLD2 CRY1 CTAG2 CTAGE9 CTNNB1 CTNND1 CUL1 CUL3 CUL5 CUX1 CWC22 CYBRD1 CYP51A1 DAP DBNL DCP2 DCTN4 DDC DDHD1 DEK DENND1A DENND1B DENND4A DGCR8 DHRS2 DHX35 DIAPH1 DIDO1 DIP2B DIS3 DLD DLG1 DLG5 DLGAP4 DMRTA2 DMTF1 DMXL1 DMXL2 DNAH14 DNAJB4 DNAJC25 DNAJC6 DNAJC8 DNHD1 DNMT3B DNTTIP2 DPY19L1 DRC1 DROSHA DSN1 DTNBP1 DTYMK DUS4L DUSP7 DYNC1H1 DYNC2I1 DYRK1A DYSF E2F3 ECHDC1 ECHDC2 ECPAS ECT2 EDEM1 EEF1AKMT3 EGLN1 EHMT1 EID3 EIF1AX EIF2AK1 EIF2S3 EIF3E EIF4G1 EIF5A ELAPOR2 ELF2 ELK3 ELOVL6 ELP3 EMILIN2 ENOSF1 ENPP3 EPC2 EPRS1 EPS15 ERI1 ERI2 ESYT2 ETNK1 EVI5 EXO1 EXT2 EYA3 EZH2 FAF1 FAF2 FAM120AOS FAM120C FAM133B FAM13A FAM168B FAM177A1 FAM178B FAM184A FAM193A FAM8A1 FANCD2OS FANCI FANCL FARP2 FARSB FASTKD5 FBXL4 FBXO11 FBXO4 FBXO42 FBXO8 FDFT1 FEM1C FGF13 FGF16 FGF7 FIGNL1 FILIP1L FKBP11 FLNC FLOT2 FLRT1 FLVCR1 FNDC3A FNDC3B FNIP1 FNTA FOXJ3 FOXK2 FOXN2 FRRS1 FRZB FSAF1 FUBP3 G2E3 GAB2 GAB3 GABRE GALK2 GALNT11 GALNT2 GALNT5 GATAD2A GDA GDI2 GDNF GDPD2 GIGYF2 GINS2 GJD4 GLDN GLG1 GLMN GLRX3 GLS GMCL1 GNAQ GNB1 GNL2 GOSR1 GOT1 GP5 GPBP1 GPCPD1 GPHRA GPR18 GPR21 GPR22 GPR52 GPR88 GPSM2 GRAP2 GRB10 GRB2 GRHPR GSG1L GSK3B GSR GTPBP10 GTPBP2 GTPBP4 GTSE1 GTSF1L GUCA2A GYPC HACE1 HADH HADHB HAPLN3 HAPSTR1 HBP1 HBS1L HCLS1 HDDC2 HDLBP HEBP2 HENMT1 HEPACAM2 HERC2 HIVEP1 HJURP HMBOX1 HNRNPLL HNRNPR HPCAL1 HSF2 HUS1B HYCC1 ICA1 IGHMBP2 IGLON5 IL12RB2 IL23A IMMP1L IMMP2L IMPG2 INIP INTS1 INTS7 INVS IP6K1 IPO11 IQCB1 IRAK1 ITGAV ITGB1 JADE1 JAK2 JMJD1C JPT2 KANSL1 KANSL3 KCND1 KCNJ16 KCNMB4 KCNS2 KCTD10 KCTD3 KDM6A KEL KIAA0232 KIAA0319L KIAA1614 KIDINS220 KIF13A KIF2A KIF5B KIF9 KIFC3 KLHDC10 KLHDC4 KLHL26 KLHL32 KMT2A KMT2C KMT2E KRIT1 KRR1 LARP4B LARS1 LARS2 LAS1L LCORL LDLR LEMD3 LENG8 LEPR LEPROT LGALS9 LIMS1 LIX1 LMBR1 LNPK LPIN2 LRBA LRIF1 LRIG2 LRP12 LRPPRC LRRC17 LRRC41 LRRC70 LRRC8B LRRN3 LRTM2 LSM14A LSS LTN1 LUC7L2 LYPLA1 MACF1 MAFG MAGEC1 MAGI3 MAN2A1 MANBA MAP1B MAP3K4 MAP3K7 MAP4K3 MAPK1 MAPK6 MAPK8 MAPKAPK2 MARK2 MARK3 MASTL MATCAP2 MBNL2 MBOAT2 MECP2 MED10 MED13 MED13L MED15 MEMO1 METAP1D METAP2 METTL21C METTL4 METTL9 MIA3 MICA MIER1 MIER3 MKLN1 MLLT10 MMP15 MMS22L MND1 MOB1B MON2 MORF4L2 MOV10 MPC2 MPP1 MPZL1 MRC2 MRM3 MROH8 MRPL19 MRPS22 MRPS28 MRPS5 MRPS6 MSANTD1 MSI2 MSRB3 MTERF2 MTG1 MTM1 MTMR4 MTSS2 MTX2 MUC4 MXD1 MYADM MYB MYH10 MYO18A MYO1A MYO1D MZF1 N4BP1 NAA11 NAA35 NACA NADK NADK2 NAP1L1 NBAS NBPF1 NCAPG2 NCKAP1 NCOA1 NCOA3 NDEL1 NDUFA10 NDUFA5 NDUFAF6 NDUFC1 NDUFS4 NECTIN2 NEK1 NEK7 NELFA NET1 NEU3 NF1 NFATC1 NFATC3 NGLY1 NHSL3 NIBAN1 NIPA2 NIPBL NLRC4 NME7 NOAZFP NOL10 NOSTRIN NPLOC4 NR3C1 NRDC NSD2 NSL1 NSMCE2 NSUN6 NUP214 NUP35 NUP54 NUSAP1 NUTM2B NXPH3 OCA2 OGFOD1 OLA1 OMD OPA1 OR10D3 OR2W3 OR51B4 OR51B6 OR51I1 OR51I2 OR51M1 OR51Q1 OR52D1 ORC4 ORC5 OSBPL3 OSBPL8 OSBPL9 OTUD5 PA2G4 PACRGL PAFAH1B1 PAIP1 PAK2 PAPSS1 PAQR3 PBK PCCA PCCB PCM1 PCMTD1 PCSK9 PDAP1 PDCD10 PDCD6IP PDE3B PDE8A PDHX PDK1 PDS5A PEAK1 PGBD1 PGM3 PHF1 PHF14 PHF20 PHF20L1 PHKB PHTF1 PHYKPL PI4KA PIAS1 PICALM PIGG PIGN PIGV PIK3CA PIK3CB PIKFYVE PIP4K2A PKIB PKP4 PLA2G12B PLA2G4C PLCL1 PLEKHA5 PLEKHB2 PLEKHF2 PLXNC1 POC5 POFUT2 POLE POLE2 POM121 POM121C POMT1 POMZP3 PPA2 PPARD PPIG PPIL4 PPM1A PPP1R12A PPP1R12B PPP1R12C PPP1R13L PPP1R14C PPP2R1B PPP2R2A PPP2R5A PPP2R5C PPP2R5E PPP3R1 PPP4R1 PPP6R3 PRAM1 PRDX6 PRKAR1B PRKAR2B PRKCB PRKCQ PROS1 PRP4K PRRC1 PRRC2C PRSS16 PSAP PSMA1 PSMB1 PSMB2 PSMC2 PSMD13 PSMD3 PSMD5 PSMD6 PSME4 PSPC1 PTBP2 PTBP3 PTGER1 PTK2 PTPN1 PTPN18 PTPRA PTPRF PTRHD1 PTTG1IP PUM1 PUM2 PURG PXDNL PYM1 QKI QSER1 QTGAL R3HCC1L R3HDM1 RAB1A RAB27A RAB2A RAB33A RAB3GAP2 RAB4A RAB6A RAB7A RAB8B RABGAP1L RABGEF1 RAD23B RAD51AP1 RAD51B RALA RALGAPB RANBP9 RAP1A RAPGEF6 RASA2 RB1CC1 RBBP5 RBFOX2 RBM14 RBM20 RBM26 RBM33 RBM34 RBM41 RBM4B RBM6 RBPJ RC3H1 RCE1 RCOR1 RCOR3 REEP5 RFC3 RFFL RFX7 RGS5 RHEB RHOA RIC1 RICTOR RNF11 RNF114 RNF146 RNF19A RNF2 RNF217 RNF24 RNF32 RNF4 RNPEP ROCK1 ROCK2 ROR2 RPAP2 RPAP3 RPE RPRD1A RPRD1B RPS15 RPS17 RPS6KB1 RPS6KC1 RRAGC RREB1 RSKR RSRC1 RTN4 RUNX2 RYBP S100PBP SACK1D SAMD4B SAMSN1 SAR1A SART3 SASS6 SBF1 SCAF11 SCAF8 SCAI SCARB1 SCCPDH SCD SCD5 SCG5 SCGB3A1 SCLT1 SCMH1 SCML2 SDHAF4 SEC24D SEC63 SEH1L SEL1L3 SELENOF SEMA4B SERPINB6 SETD1A SETD2 SETD4 SETD5 SEZ6L SF3B4 SFSWAP SFT2D3 SGMS1 SGO2 SH2B2 SH2B3 SH3BGRL3 SH3GL1 SH3GL3 SHH SHPRH SIK3 SIL1 SIRT6 SIRT7 SKI SKP1 SKP2 SLAIN2 SLC12A4 SLC25A17 SLC25A24 SLC25A37 SLC25A40 SLC25A44 SLC2A13 SLC30A6 SLC30A7 SLC38A1 SLC39A11 SLC43A1 SLC71A1 SLC75A1 SLC7A11 SLC9D1 SLIT1 SMAD2 SMAP2 SMC6 SMCHD1 SMG7 SMIM26 SMURF1 SMYD3 SND1 SNX13 SNX14 SNX27 SNX9 SORT1 SOS1 SPAST SPATA9 SPCS2 SPPL2A SPPL2B SPRED1 SPRN SPRY3 SQLE SREBF2 SRP9 SRPK1 SS18 SS18L1 SSBP3 ST3GAL2 ST6GAL1 ST8SIA6 STAM STARD8 STK17A STK3 STOML3 STRBP STRIP2 STT3B STX17 STX19 STX2 STXBP2 STXBP4 SUCLG1 SUCO SUPT6H SUPV3L1 SUSD1 SUV39H2 SVOPL SYNJ2 TAB3 TAF1 TAF3 TAF4B TAL1 TAOK1 TARBP1 TAS2R3 TAS2R43 TASP1 TATDN2 TBC1D31 TBC1D5 TBL1XR1 TCAF1 TCEA1 TCERG1 TCF12 TCF4 TENT2 TENT4A TEX261 TFG TFPI TFR2 TGOLN2 THEM4 THOC2 THUMPD2 TJP1 TLK1 TLK2 TLL2 TM6SF1 TMEM131 TMEM135 TMEM14B TMEM161B TMEM164 TMEM165 TMEM167A TMEM200B TMEM217 TMEM242 TMEM245 TMEM263 TMEM38B TMEM39A TMEM50B TMF1 TMOD1 TMPPE TNFAIP8 TNKS TNPO3 TNRC6A TOM1L1 TOP2B TOPBP1 TP53BP2 TPD52L1 TPGS2 TPP2 TPST2 TRA2B TRAF3 TRAF5 TRAPPC10 TRAPPC11 TRAPPC2 TRIM24 TRIM33 TRIM44 TRIM58 TRIP12 TRMT11 TRMT5 TRPC4AP TRPM4 TRPS1 TRPT1 TSC22D2 TSC22D4 TSFM TSPYL6 TSSK3 TTC13 TTC17 TTC28 TTC39A TWSG1 U2AF2 UBA1 UBA6 UBAC1 UBE2D2 UBE2E3 UBE2H UBE2K UBE2L3 UBE2Q2 UBE3A UBE3D UBE4B UBP1 UBR2 UBR4 UCHL5 UCK2 UFD1 UFSP1 UGCG UGGT2 UPF2 UQCC1 URI1 USP24 USP36 USP37 USP47 USP48 USP6NL VAMP2 VAPA VAPB VBP1 VCL VEZT VKORC1L1 VPS13B VPS26C VPS54 VRK1 VWA8 VWDE WAC WARS1 WASL WDR20 WDR27 WDR4 WDSUB1 WIPF3 WIPI2 WNT11 WNT16 WTAP XPO7 XPR1 XRCC3 XRN1 XRRA1 XXYLT1 XYLB YARS2 YEATS2 YIPF6 YTHDC2 ZAP70 ZBED6 ZBTB35 ZC2HC1B ZC3H14 ZC3HAV1 ZCCHC7 ZDHHC14 ZDHHC7 ZFAND3 ZFPM2 ZFR ZFTRAF1 ZFX ZKSCAN5 ZMIZ1 ZMYM4 ZNF10 ZNF121 ZNF124 ZNF140 ZNF182 ZNF189 ZNF275 ZNF280B ZNF282 ZNF283 ZNF292 ZNF296 ZNF326 ZNF430 ZNF445 ZNF451 ZNF496 ZNF518A ZNF577 ZNF609 ZNF618 ZNF621 ZNF644 ZNF655 ZNF680 ZNF74 ZNF746 ZNF750 ZNF777 ZNF780A ZNF782 ZNF800 ZNRF1 ZRANB1 ZRANB2 ZRANB3 ZSCAN5A ZSWIM7 ZWILCH ZZZ3

Column: 40478_2020_1021_MOESM5_ESM.xlsx-K562_transcripts-HNRNPM_K562
Caption: List of unique annotated transcripts bound by MATR3 and hnRNPM at 3′-UTR, **5**  Additional file 5: Table S3. List of transcripts bound by MATR3 and hnRNPM in K562 and HepG2 cells
Genes (1609): ABCB10 ABCB7 ABCC1 ABHD5 ABL1 ACACA ACER3 ACSL3 ACTL10 ACTN4 ACTR3B ACTR3C ACVR1 ADAM17 ADAM32 ADAM8 ADAMTS14 ADARB1 ADCY7 ADD1 ADGRB3 ADGRV1 ADI1 ADIPOR2 ADNP ADNP2 ADRM1 AEBP2 AFDN AFG1L AFG2A AFG3L2 AGAP1 AGAP3 AGFG1 AGO2 AGPAT3 AGPS AHCTF1 AHNAK AHRR AIG1 AKAP1 AKAP10 AKAP11 AKAP19 AKAP8 AKAP8L AKAP9 AKT1 AKT2 ALDH1A2 ALG13 AMBRA1 AMFR AMIGO3 ANAPC10 ANAPC4 ANGPT2 ANKFY1 ANKLE2 ANKRD10 ANKRD11 ANKRD12 ANKRD13D ANKRD17 ANKRD28 ANKRD61 ANKS6 ANO10 ANO8 ANO9 ANP32B ANTXR2 ANXA11 AP2A2 AP3D1 AP3M1 APBA2 APLF APLP2 APOOL APRT ARB2A ARF1 ARFGAP2 ARHGAP12 ARHGAP17 ARHGAP19 ARHGAP21 ARHGAP39 ARHGEF10 ARHGEF12 ARHGEF18 ARHGEF2 ARHGEF7 ARID1A ARID4B ARIH1 ARL15 ARL17B ARL8B ARMC3 ARPC5L ARVCF ASAP2 ASB1 ASB13 ASCC3 ASPN ASXL1 ASXL2 ATAD3B ATF1 ATF5 ATF7IP2 ATG10 ATG4B ATG5 ATIC ATL2 ATN1 ATP13A1 ATP1A1 ATP2A2 ATP2C1 ATP4B ATP5F1A ATP6V0A2 ATP6V1B2 ATP7B ATP9B ATPSCKMT AUH AURKA AXIN1 AZIN1 B3GALT1 B3GALT2 B4GALT5 BACH1 BAIAP2 BAMBI BANP BAZ1B BBC3 BCKDHB BCL2L2 BCL6 BCOR BCR BEND2 BHLHA15 BICRA BIRC2 BIRC6 BLOC1S5 BMF BMS1 BRD1 BRD2 BRD4 BRD7 BRD9 BRF1 BRI3BP BRWD3 BSG C19orf25 C1GALT1 C1QTNF12 C1QTNF3 C1orf146 C1orf159 C1orf216 C20orf204 C4A C4B_2 C8orf76 CA8 CABIN1 CAD CALM1 CAMK2B CAMKK2 CAMSAP1 CAMTA1 CANX CAPZB CARS1 CASC3 CASP9 CBFA2T2 CBFA2T3 CBFB CBS CC2D1B CCDC138 CCDC57 CCDC7 CCDC74B CCDC77 CCDC8 CCKAR CCM2 CCNL1 CCNY CCR1 CCT5 CD164 CD2AP CD46 CD55 CDC14A CDC25A CDC27 CDC42BPA CDC42BPB CDC42SE2 CDC45 CDCA2 CDCA4 CDK1 CDK10 CDK13 CDK17 CDK5RAP2 CDK6 CDK7 CDKAL1 CDYL CEBPD CEBPZOS CELF1 CENPE CENPM CENPU CEP192 CEP350 CEP43 CEP72 CEP83 CERT1 CFAP184 CFAP20 CFAP410 CFDP1 CFL1 CHD4 CHD5 CHD6 CHD7 CHD9 CHID1 CHLSN CHPF2 CHRAC1 CHST10 CHSY1 CHTF18 CLASRP CLCC1 CLCN7 CLDN5 CLEC2D CLIC2 CLK1 CLK3 CLOCK CLPTM1L CLTC CLTCL1 CMC1 CMC2 CMIP CNIH1 CNNM3 CNOT2 CNOT6 CNOT6L CNOT7 CNST CNTF COA1 COMMD10 COMT COMTD1 COP1 COQ8A CORO1C COX6C CPEB1 CPLX1 CPNE1 CPQ CPSF1 CR1L CRAMP1 CRCP CREB3L2 CREBBP CREM CRIP2 CRPPA CRTC2 CRY1 CRYZ CSNK1A1 CSNK1D CSPP1 CSTB CTBP1 CTBP2 CTDSPL2 CTNNA1 CTNNB1 CTNND1 CTPS1 CTSL CTTN CTU2 CUL1 CUL3 CUL4A CUX1 CWC27 CWF19L2 CYB5R4 CYFIP1 CYP2R1 CYP51A1 CYTH1 D2HGDH DAZAP1 DBNL DCAF5 DCAF7 DCK DCTN4 DCUN1D1 DCUN1D2 DCUN1D4 DCUN1D5 DDHD2 DDOST DDX10 DDX39A DDX3X DEK DENND1A DENND6A DEPDC1B DFFB DGCR2 DGCR6L DGCR8 DGKI DHFR DHX35 DIDO1 DIP2A DIP2B DLG1 DLG5 DLK1 DMXL1 DMXL2 DNAH14 DNAJB6 DNAJC1 DNAJC3 DNAJC5 DNAJC6 DNASE1L2 DNM2 DNMBP DOCK9 DOT1L DPP7 DRAM2 DRC1 DRD4 DROSHA DSTN DTL DTNBP1 DTYMK DUS4L DVL1 DVL2 DYNC1H1 DYNC1I2 DYNC2I1 DYNC2I2 DYNLRB1 DYNLT1 DYRK1A E2F3 ECD ECHDC1 ECI1 ECM2 EDEM1 EEF1D EEIG1 EGR1 EHBP1 EHMT1 EIF3B EIF3E EIF3G EIF3H EIF3L EIF4A1 EIF4B EIF4E EIF4G1 EIF4G2 EIF4G3 EIF5B EIPR1 ELF2 ELL ELOVL5 ELOVL6 EMSY ENGASE EP300 EP400 EPB41 EPB41L5 EPC2 EPHX3 EPN1 EPS15 ERI3 ERICH1 ERO1A ERP44 ESYT2 EVI5 EXO1 EXOC6 EZH2 FAF1 FAM110B FAM120AOS FAM131A FAM135B FAM13A FAM168B FAM178B FAM193A FAM20B FAM222B FAM8A1 FANCA FANCC FANCI FANCL FASLG FBH1 FBRSL1 FBXL17 FBXL4 FBXO11 FBXO22 FBXO33 FBXO34 FBXO45 FBXO46 FBXO8 FBXW5 FDFT1 FER FES FGF13 FGF7 FHIT FICD FILIP1L FIP1L1 FKRP FLCN FLNC FLRT1 FLYWCH1 FN3KRP FNDC3B FNIP1 FNTA FOXJ3 FOXK1 FOXK2 FOXN2 FOXO3 FRG1 FRYL FYTTD1 FZD4 GAB2 GAB3 GABRE GAL GALK2 GALNT10 GALNT11 GALNT2 GALNT5 GAPVD1 GATA2 GATAD2A GATAD2B GATD3 GBE1 GCC2 GDF11 GDI2 GDNF GET4 GFI1 GFOD1 GFOD2 GHRH GINS2 GIPR GJD4 GLB1L2 GLDN GLMN GLRX GLRX3 GLUL GNA12 GNAQ GNB1 GOLGA3 GOLGA8A GP6 GPATCH2L GPBP1 GPER1 GPHN GPHRA GPI GPR146 GPR151 GPR18 GPR22 GPR52 GPR88 GRAMD4 GRB10 GRB2 GRIN2C GSE1 GSG1L GSPT1 GSTCD GTPBP10 GTPBP4 GUCA2A GUK1 GUSB GYPC GZF1 HADH HAGHL HAMP HAPSTR1 HBP1 HBQ1 HDAC10 HDAC4 HDAC7 HDLBP HELLS HEMK1 HEPH HERC2 HERC3 HERC4 HERPUD2 HGS HIC2 HIF1A HIPK1 HIPK2 HIRA HIVEP1 HK1 HMGCR HNRNPAB HNRNPK HNRNPM HNRNPU HOMER1 HOXB3 HP1BP3 HPCAL1 HS2ST1 HSD17B4 HSD3B7 HSF1 HSP90AB1 HTT HUWE1 HYCC1 IAH1 IDI1 IER2 IFITM10 IGF2BP1 IGF2BP2 IGF2BP3 IGF2R IGHMBP2 IL12RB2 ILF3 IMMP1L IMMP2L IMPG2 INCENP INPP4A INPP5A INPPL1 INTS1 INTS11 INVS IPPK IQCE IQGAP1 IQSEC1 IRF7 ISG20 ISYNA1 ITFG1 ITGA5 ITGB1 ITM2C IVNS1ABP IZUMO4 JADE1 JAK1 JAK2 JARID2 JMJD1C JPT2 KANSL1 KANSL2 KBTBD2 KBTBD4 KCMF1 KCNAB2 KCNH2 KCNIP2 KCNK5 KCTD3 KCTD9 KDM3A KDM3B KDM4B KDM4C KDM6A KHDRBS1 KIAA1191 KIDINS220 KIF13A KIF1B KIF2A KLF11 KLHDC4 KMT2A KMT2C KMT2E KMT5A KMT5B KPNA6 KRABD5 KRIT1 LAMP1 LARP1 LARP4B LARS2 LBR LCOR LDB1 LENG9 LEPR LGR6 LHFPL5 LIN7B LMAN1 LMAN2 LMBR1 LRBA LRP12 LRPPRC LRRC17 LRRC24 LRRC40 LRRC43 LRRC47 LRRC8D LRRN3 LRTM2 LSM14B LSS LTBP1 LUC7L2 LUZP1 LYPLA1 MAB21L2 MAD1L1 MAFA MAGI3 MAN1A2 MAN2A1 MANBA MAP3K1 MAP3K11 MAP3K20 MAP3K4 MAP3K7 MAP4K3 MAP4K4 MAPK1 MAPK6 MAPK8 MAPKAPK2 MAPRE1 MARK2 MAST2 MATK MATN2 MATR3 MBD3 MBD6 MBOAT2 MBP MBTPS1 MCPH1 MDH1 MECP2 MED10 MED13 MED13L MED15 MED25 MED26 MED27 MEMO1 METAP1 METTL13 METTL15 METTL9 MFN1 MFN2 MGAT1 MICAL3 MICALL2 MIEF2 MIER1 MIER2 MIIP MIS18A MITF MKRN2 MLEC MLLT1 MLLT10 MLXIP MOB1B MOCS1 MOGS MOK MON2 MORC3 MORF4L1 MPC2 MPG MPP1 MRAP MRAP2 MRFAP1 MRM1 MRPL14 MRPL19 MRPL22 MRPL41 MRPS18A MRPS25 MRPS27 MRPS5 MRPS6 MSANTD2 MSI2 MTA2 MTCP1 MTG1 MTG2 MTHFD1L MTHFSD MTREX MTRR MTX2 MUC20 MUC6 MXRA7 MYBL2 MYBPHL MYLK MYO1D N4BP2L1 NADK NALF1 NAP1L4 NAPA NAPB NAT10 NAV1 NAXD NBAS NCAPG2 NCK1 NCK2 NCKAP1 NCLN NCOA1 NCOR2 NDC1 NDEL1 NDOR1 NDST1 NDUFA10 NDUFAF2 NDUFAF8 NDUFC1 NDUFS4 NDUFS6 NEDD4L NEK1 NEK7 NELFA NET1 NETO2 NFATC3 NFE2L2 NFIC NFIX NFRKB NHLRC2 NIPBL NKAIN2 NKX2-4 NLRP1 NMU NOC2L NOCT NOL10 NOL4L NPLOC4 NPM1 NR1D2 NR3C1 NSA2 NSD2 NSL1 NSMAF NSMCE2 NSMF NUB1 NUDCD1 NUDCD3 NUDT3 NUP210 NUP214 NUP35 NUP50 NUP54 NUP62CL NUP85 NUTM2A NUTM2B OCA2 OGA OGT OLA1 OMG OR2K2 OR51B6 OR52D1 ORC4 OSBPL3 OSBPL6 OSBPL8 OSBPL9 OSGIN2 OTUD3 OTUD5 OXNAD1 OXR1 OXSR1 P4HA2 PACS1 PACS2 PAFAH1B1 PAK2 PAM16 PANK2 PARD3 PARL PARP12 PARVB PAXBP1 PCCB PCGF3 PCM1 PCMTD1 PCMTD2 PCNT PCNX3 PCSK9 PDCD10 PDCD2L PDCD6 PDE3B PDE8A PDIA3 PDK1 PDLIM7 PDPK1 PDS5A PDXK PDZD8 PEX14 PEX26 PEX6 PGBD5 PGGHG PGK1 PGS1 PHC3 PHF14 PHF2 PHF20 PHF21A PHF3 PHIP PHKB PHKG2 PHRF1 PHTF1 PHTF2 PI4KA PICALM PIGG PIGQ PIGV PIKFYVE PIM2 PIP4K2A PITPNA PKMYT1 PLA2G12B PLA2G2E PLCL1 PLD6 PLEC PLEKHB2 PLEKHG7 PLPP2 PLXNA1 PLXNA3 PLXNC1 PNCK PNPLA2 PNRC1 POFUT2 POLA1 POLD2 POLE POLQ POLR1E POM121 POM121C PPARD PPARGC1B PPFIA1 PPIG PPIL2 PPIL4 PPM1E PPP1R12C PPP1R14C PPP1R37 PPP2R1B PPP2R2A PPP2R5C PPP2R5E PPP3R1 PPP4R1 PPP5C PPP6R1 PPP6R2 PPP6R3 PRAM1 PRC1 PRCP PRIMPOL PRKAR1B PRKAR2B PRKCA PRKCB PRKDC PRMT2 PRMT3 PROS1 PRPF19 PRPF6 PRPF8 PRPSAP2 PRRC2B PRRC2C PRSS21 PSAP PSMA1 PSMA3 PSMA5 PSMB7 PSMD13 PSMD14 PSMD4 PSMG1 PTBP1 PTEN PTK2 PTMA PTP4A3 PTPN18 PTPN23 PTPRJ PTTG1IP PUF60 PURG PUS1 PXDNL PYROXD1 QKI QRICH1 QRICH2 QSOX2 QTGAL R3HCC1L R3HDM2 RAB11FIP3 RAB12 RAB1B RAB28 RAB31 RAB35 RAB3IP RAB7A RAB8B RABGAP1L RAC1 RACGAP1 RAD51B RAF1 RALB RALBP1 RANBP1 RANBP10 RANBP3 RANBP9 RAP1GAP RAPGEF2 RAPGEF6 RASA3 RASL11B RB1CC1 RBBP5 RBFA RBM14-RBM4 RBM19 RBM20 RBM33 RBM4 RBM41 RBMX RCC1L RCC2 RCCD1 RCL1 RCOR1 RECQL5 REDIC1 RELB RELT RER1 RERE REST RFX7 RGL4 RHOQ RIC1 RICTOR RIF1 RILP RIMKLB RLBP1 RLF RMDN1 RMDN3 RNF114 RNF146 RNF168 RNF208 RNF213 RNF217 RNF24 RNF32 RNF4 RNGTT RNH1 ROCK1 ROCK2 ROR2 RPAP2 RPAP3 RPL11 RPL13 RPL18A RPL22 RPL27A RPL28 RPL37 RPLP2 RPRD1B RPRD2 RPS15A RPS27L RPS3A RPS6KC1 RPS7 RPS9 RPSA2 RPTOR RRAGC RRAS2 RREB1 RRP1 RSF1 RSRC1 RTEL1 RTL10 RTN4 RTTN RUFY2 RUNX2 RYBP RYK SAE1 SAFB SAFB2 SAMD4A SAMSN1 SAMTOR SART3 SBF1 SBNO2 SCAP SCARB1 SCCPDH SCD5 SCFD2 SCGB3A1 SCLT1 SCLY SCMH1 SCML2 SCYL2 SDHAF3 SEC14L1 SEC16A SEC22A SEC63 SECISBP2 SELENOO SEM1 SEMA7A SENP7 SERPINB6 SET SETD2 SETD5 SETD6 SFXN5 SGMS1 SGSM3 SGTA SH2B3 SH3BP5 SH3BP5L SH3GL1 SH3GL3 SHH SHPRH SIAH1 SIL1 SIN3B SIRAL2 SKA1 SKI SKP1 SLAIN2 SLC12A8 SLC15A4 SLC19A1 SLC19A2 SLC25A24 SLC25A25 SLC25A37 SLC25A39 SLC25A40 SLC29A4 SLC33A2 SLC38A1 SLC38A10 SLC38A5 SLC38A8 SLC39A11 SLC3A2 SLC43A3 SLC48A1 SLC4A2 SLC66A2 SLC66A3 SLC6A6 SLC71A1 SLC71A2 SLC75A1 SLC7A11 SLC9D1 SLF1 SLIT1 SLTM SLX9 SMAD3 SMAD6 SMAP1 SMAP2 SMCHD1 SMCO4 SMG7 SMIM1 SMIM29 SMURF1 SMYD3 SNAP47 SND1 SNX13 SNX14 SNX25 SNX29 SNX8 SNX9 SON SP140L SPAG9 SPATA9 SPDEF SPDYA SPG7 SPHK2 SPIDR SPIRE1 SPPL2B SPPL3 SPRED2 SPRN SPRY3 SPTSSA SQLE SQSTM1 SRD5A1 SREK1 SRFBP1 SRPK2 SRRM1 SS18L1 SSBP2 SSBP3 SSH1 SSH3 SSNA1 SSU72 SSX2IP ST14 ST3GAL2 ST8SIA6 STAB1 STAG2 STAM STAU1 STAU2 STK17A STK24 STK25 STK26 STK3 STK35 STMP1 STON2 STRBP STT3B STX3 STXBP2 SUCLG2 SUCO SUN1 SUN2 SURF4 SYNCRIP SYNGR3 SYNJ2 TACC3 TAF2 TAL1 TAMM41 TANGO2 TAOK2 TARBP1 TAS2R14 TAS2R30 TAS2R4 TASOR TASOR2 TAX1BP1 TBATA TBC1D14 TBC1D15 TBC1D22A TBC1D5 TBC1D9B TBCD TBL1X TBL1XR1 TBX1 TCEA1 TCERG1 TCF12 TCF3 TCF4 TDRD3 TEAD1 TELO2 TENT2 TENT4A TERT TET3 TEX10 TEX14 TEX29 TEX9 TFB2M TFDP1 TFG TGFBR1 THEM4 THOC2 TJP1 TJP2 TLK1 TM4SF19 TMC6 TMCO1 TMEM135 TMEM160 TMEM161B TMEM164 TMEM168 TMEM175 TMEM181 TMEM245 TMEM248 TMEM38B TMEM80 TNFRSF10A TNFRSF4 TNIK TNKS TNPO3 TNRC18 TNRC6A TNRC6B TOMM20 TOMM40 TOP1MT TOP2B TOP3B TOR4A TP53BP2 TPD52L2 TPGS2 TPH2 TPM3 TPTE TRA2B TRAK1 TRAP1 TRAPPC10 TRAPPC12 TRAPPC8 TRAPPC9 TRIM24 TRIM28 TRIM44 TRIM58 TRIP13 TRMU TRNT1 TSC1 TSPAN14 TTC28 TTC32 TTC7B TTLL12 TUBGCP3 TUBGCP6 TUSC3 TWSG1 TXLNA TXNL4B TYK2 U2AF2 U2SURP UAP1 UBA2 UBA6 UBAC1 UBAC2 UBALD2 UBAP1 UBAP2 UBAP2L UBE2D3 UBE2E3 UBE2G2 UBE2H UBE2I UBE2J2 UBE2L3 UBE3A UBFD1 UBN1 UBP1 UBR3 UBR5 UCK2 UCKL1 UGCG UGGT1 UGGT2 UHRF2 ULK1 UNC119B UNC45A UNKL UPF1 URI1 USE1 USF2 USP1 USP10 USP14 USP22 USP25 USP3 USP33 USP36 USP42 USP48 USP6NL USP7 USP9X UVSSA VAPA VAPB VEGFA VKORC1L1 VOPP1 VPS13B VPS26B VPS26C VPS37B VPS37C VPS41 VWA8 VWDE WAC WASF1 WASF2 WASL WDPCP WDR1 WDR20 WDR27 WDR4 WDR45B WDR5 WDR70 WDR82 WDSUB1 WNT11 WNT16 WTIP XKR3 XKR8 XPO6 XPO7 XPR1 XRCC3 XRN2 XRRA1 XXYLT1 YBEY YEATS2 YIPF6 YRDC YTHDC2 YTHDF1 YY1AP1 ZAP70 ZBED4 ZBTB35 ZBTB40 ZC2HC1B ZC3H18 ZC3H4 ZCCHC14 ZCCHC7 ZDHHC11 ZDHHC13 ZDHHC14 ZDHHC17 ZDHHC7 ZFAND2A ZFAND3 ZFP62 ZFPM1 ZFPM2 ZFTRAF1 ZFYVE27 ZMIZ1 ZMYND11 ZNF121 ZNF124 ZNF138 ZNF148 ZNF160 ZNF169 ZNF180 ZNF195 ZNF266 ZNF276 ZNF280B ZNF292 ZNF304 ZNF407 ZNF43 ZNF431 ZNF451 ZNF496 ZNF507 ZNF512 ZNF518A ZNF544 ZNF551 ZNF562 ZNF564 ZNF598 ZNF609 ZNF638 ZNF644 ZNF678 ZNF680 ZNF695 ZNF696 ZNF700 ZNF706 ZNF718 ZNF736 ZNF746 ZNF750 ZNF75D ZNF761 ZNF777 ZNF780A ZNF782 ZNF787 ZNF789 ZNF81 ZNF84 ZNRF1 ZNRF3 ZRANB3 ZSWIM7 ZZZ3
